Source: Rummagene, which extracts columns of genes from supplementary tables. Genes are given as human symbols even where the study used another organism, and not in the table's order.

Genes (199): A2M ABCC3 ABCD1 ABHD14B ABHD15 ABI3 ACAP1 ACP2 ACP3 ACP5 ACSL5 ACTA2 ACTB ADAM12 ADAM28 ADAM8 ADAMTS1 ADAP2 ADCK2 ADORA3 ADPGK ADPRH AGPAT2 AHNAK2 AIF1 AIFM2 ALOX15B ALOX5AP ALPK1 AMPD3 ANGPTL4 ANPEP ANXA1 ANXA2 ANXA4 APBB1IP APEX2 APOBEC3C APOBEC3F APOBEC3G APOL3 AQP9 ARAP1 ARHGAP15 ARHGAP18 ARHGAP29 ARHGAP30 ARHGAP9 ARHGDIB ARHGEF5 ARID3A ARID5A ARL11 ARPC1B ARRB2 ARRDC2 ASL ATF5 ATG7 ATP2A3 ATP6V0D2 ATP8B1 ATP8B3 AXL B3GALT4 B3GNT8 B4GALT1 BACE2 BATF BCL2A1 BCL3 BDKRB2 BET1L BHLHE40 BHLHE41 BIN2 BIRC3 BLVRB BMP2K BRI3 BTK C16orf54 C19orf38 C1QA C1QB C1QC C1R C1RL C1S C1orf162 C2 C3 C3AR1 C5AR1 CA12 CALHM2 CAPG CAPZA1 CARD11 CARD6 CASP4 CASP8 CAST CATSPER1 CBLN3 CCDC69 CCL2 CCL20 CCL23 CCL26 CCL5 CCL7 CCR1 CCR2 CCR7 CCRL2 CD163 CD180 CD1D CD2 CD226 CD248 CD300A CD300C CD300E CD300LB CD300LF CD33 CD37 CD3E CD3G CD4 CD40 CD44 CD48 CD5 CD52 CD55 CD59 CD6 CD68 CD69 CD72 CD84 CD86 CD93 CD96 CDCP1 CDKN1A CEACAM21 CEACAM4 CEBPD CFD CFI CFLAR CHI3L1 CHST2 CHSY1 CIDEB CLCF1 CLDN23 CLEC4A CLEC5A CLEC7A CLIC1 CLN6 CMTM7 CNN2 COL18A1 COL6A1 COL6A2 COL8A1 CORO1A COTL1 COXFA4L3 CPD CPM CPPED1 CPVL CREB3L2 CREG1 CRTAM CRTAP CRYBB1 CSF1R CSF2RA CSF2RB CSF3R CST7 CSTA DEPP1 GLMP JAML LRMDA MCEMP1 MCUB NOCT QNG1 SMCO4
Column: aging-12-102706-s002..docx-0-Supplementary_Table_8_The_list_of_892_overlapping_upregulated_genes_correlated_to_high_LSP1_expression_in_CGGA_and_TCGA_RNA_sequencing_datasets
Caption: (Pearson r > 0.3, and P < 0.05). There were 892 overlapping up-regulated genes (**Supplementary Table 8**)

Genes (8): APOBEC3C APOBEC3F APOBEC3G ARHGAP15 ARHGAP18 ARHGAP29 ARHGAP30 CEACAM21
Column: aging-12-102706-s002..docx-0-Supplementary_Table_8_The_list_of_892_overlapping_upregulated_genes_correlated_to_high_LSP1_expression_in_CGGA_and_TCGA_RNA_sequencing_datasets_1
Caption: (Pearson r > 0.3, and P < 0.05). There were 892 overlapping up-regulated genes (**Supplementary Table 8**)

Genes (199): ADGRE1 ADGRE2 ADGRE3 ARHGAP45 CALHM6 CCN1 COLGALT1 CSTB CTBS CTSA CTSB CTSC CTSD CTSL CTSS CTSZ CXCL1 CXCL14 CXCL16 CXCL2 CXCL6 CXCR1 CXCR4 CYBA CYBB CYP1B1 CYP27A1 CYP2S1 CYTH4 CYTIP DAB2 DAPP1 DDB2 DEF6 DENND1C DENND2D DENND3 DIRAS3 DNAJB1 DNAJC21 DNAJC5B DNASE1L1 DNASE2 DOCK2 DOK1 DOK2 DOK3 DPEP2 DPP4 DPYD DRAM1 DSC2 DSE DTX2 DUSP1 DUSP3 DYNLT3 EFEMP2 EHBP1L1 EHD2 EHD4 ELF4 ELK3 ELL2 EMB EMILIN2 EMP3 EPHX3 ERO1A ESYT1 EVI2B F11R F13A1 FAH FAM114A1 FAM20A FAM20C FAM3B FAM78A FASLG FBP1 FCER1G FCGBP FCGR1A FCGR2A FCGR3B FCGRT FCN1 FERMT3 FGL2 FGR FHL2 FHOD1 FKBP15 FKBP9 FMNL1 FN1 FOSL1 FOSL2 FPR1 FPR2 FPR3 FRRS1 FTH1 FTL FUCA1 FURIN FXYD5 G0S2 GAA GAL3ST4 GALC GALM GALNT12 GALNT2 GALNT5 GALNT6 GAPT GAS6 GBP2 GCLM GCNT1 GGA2 GGN GIMAP4 GIMAP6 GLA GLIPR1 GM2A GMFG GNA15 GPNMB GPR141 GPR157 GPR160 GPR171 GPR65 GPR84 GPRC5A GPRIN3 GPX1 GPX8 GRAP2 GRN GTSF1 GUSB GXYLT2 GYPC H2AJ HAAO HAVCR2 HCLS1 HCST HDAC7 HDHD3 HEXA HEXB HGSNAT HHEX HK3 HLX HMOX1 HPGDS HPS1 HPS3 HPSE HSD3B7 HSPA5 HSPA6 HSPB1 HTRA4 ICAM1 ICAM3 IFI30 IFITM2 IFNGR2 IGFBP6 IGSF6 IKBIP IL10RA IL10RB IL13RA1 IL15RA IL18 IL1A IL1B IL1R1 IL1RN IL2RA IL2RB IL2RG IL4I1 IL4R IL7R NIBAN2 PHETA2 SACK1G SHISAL2A TASL
Column: aging-12-102706-s002..docx-0-Supplementary_Table_8_The_list_of_892_overlapping_upregulated_genes_correlated_to_high_LSP1_expression_in_CGGA_and_TCGA_RNA_sequencing_datasets_2
Caption: (Pearson r > 0.3, and P < 0.05). There were 892 overlapping up-regulated genes (**Supplementary Table 8**)

Genes (197): CXCL8 IMPA2 IMPDH1 INPP5D IRAK3 IRF1 IRF5 IRF8 ISG20 ITGA4 ITGA5 ITGAL ITGAM ITGAX ITGB1 ITGB2 ITGB3 ITGB5 ITGB7 ITPKC JAK3 JUNB KCNE1 KCNE3 KCNJ5 KCNK13 KCNK6 KCNQ1 KCTD10 KLHL6 KYNU LACTB LAIR1 LAPTM5 LAT2 LAYN LCK LCP1 LCP2 LENG9 LGALS1 LGALS9 LHFPL2 LIF LILRA2 LILRA6 LILRB1 LILRB3 LIMK2 LIPN LITAF LOX LOXL1 LOXL2 LOXL3 LPAR5 LPXN LRG1 LRRC25 LRRC32 LST1 LTB LTBR LY75 LY86 LY96 LYL1 LYN LYPD3 LYZ MAFB MAFF MAFK MALT1 MAN1A1 MAN1C1 MAN2A1 MAN2B1 MANBA MAP2K3 MAP3K3 MAP3K6 MAP3K8 MAPK13 MAPKAPK2 MBD2 MEFV MEI1 METRNL MFSD1 MGAT1 MGAT4B MICALL2 MLKL MMP10 MMP11 MMP14 MMP19 MMP7 MMP8 MNDA MPEG1 MR1 MS4A4A MS4A6A MSN MSR1 MVP MXRA5 MYADM MYH9 MYL12A MYL9 MYO1C MYO1E MYO1F MYO1G MYOF NAGA NAIP NAMPT NANS NCF1 NCF2 NCF4 NCKAP1L NDRG1 NFAM1 NFE2L3 NFKB1 NFKBIZ NKG7 NLRC4 NNMT NOD1 NOD2 NPC2 NRP1 NRROS NTAN1 NUAK2 NUCB1 NXF3 OLR1 OPLAH OSM OSMR OSTF1 P2RY10 P2RY8 P3H2 P4HA1 P4HA2 P4HB PARP15 PARVB PARVG PAX8 PCK2 PDCD1 PDCD1LG2 PDE6G PDIA3 PECAM1 PELO PFKL PFN1 PGK1 PIGB PIK3AP1 PIK3CD PIK3R6 PILRA PIM3 PLA2G15 PLA2R1 PLAU PLAUR PLBD1 PLBD2 PLCG2 PLD3 PLEK PLEK2 PLEKHO2 PLIN2 PLK3 PLOD1 PLOD2 PLOD3 PLP2 PLXDC2 PLXNB2 PLXND1 SLC49A3 SUSD6 TLNRD1
Column: aging-12-102706-s002..docx-0-Supplementary_Table_8_The_list_of_892_overlapping_upregulated_genes_correlated_to_high_LSP1_expression_in_CGGA_and_TCGA_RNA_sequencing_datasets_4
Caption: (Pearson r > 0.3, and P < 0.05). There were 892 overlapping up-regulated genes (**Supplementary Table 8**)

Genes (200): CAVIN1 HACD4 NECTIN2 PMFBP1 PMP22 PODNL1 POLD4 PPCS PPM1M PPP1R15A PRAM1 PRDM1 PRF1 PRICKLE3 PRKCD PROCR PROS1 PRPS2 PRR13 PRSS23 PSD4 PSMB10 PTAFR PTGER2 PTGER4 PTGES PTGIR PTPN22 PTPN6 PTPN7 PTPRC PTPRH PTX3 PYCARD PYGL RAB11FIP1 RAB20 RAB27A RAB38 RAB42 RAC2 RAP2B RASAL3 RASSF3 RASSF5 RBM47 RBPMS RCAN3 RCSD1 RDH10 REEP4 REL RELB RENBP RETN RFTN1 RGS1 RGS16 RGS18 RGS19 RHBDF2 RHOG RILP RILPL2 RIN3 RIPK3 RNASE2 RNASE3 RNASE4 RNASE6 RNASET2 RNF135 RNF144B RNF149 RNF19B RNLS RNPEPL1 RPGRIP1 RPL39L RPS6KA1 RRAS RUNX1 RUNX2 S100A10 S100A11 S100A4 S100A8 S100A9 S1PR4 SAMSN1 SASH3 SAT1 SCIN SCPEP1 SDC2 SDS SEC24D SECTM1 SEL1L3 SEPHS2 SERPINA1 SERPINB1 SERPINB6 SERPINB9 SERPINE1 SERPING1 SERTAD3 SFT2D2 SGMS2 SH2B3 SH2D2A SH2D4A SH3BGRL3 SH3TC1 SHKBP1 SIGIRR SIGLEC10 SIGLEC15 SIGLEC5 SIGLEC7 SIGLEC9 SIL1 SIPA1 SIRPB2 SIT1 SLA SLAMF8 SLAMF9 SLC10A3 SLC11A1 SLC12A7 SLC15A3 SLC16A10 SLC16A13 SLC16A3 SLC25A19 SLC25A24 SLC25A43 SLC29A1 SLC2A3 SLC2A5 SLC2A9 SLC35C1 SLC37A2 SLC39A8 SLC43A3 SLC46A2 SLC46A3 SLC4A3 SLC66A3 SLC67A1 SLC7A7 SLC8B1 SLC9A1 SMPDL3A SNAI1 SNX20 SNX9 SOAT1 SOCS3 SP100 SP140 SPAG4 SPATS2L SPI1 SPINK1 SPINT1 SPN SPOCD1 SPP1 SQOR SQSTM1 SRGN SRPX2 SSH3 ST14 ST8SIA4 STAB1 STARD5 STAT5A STBD1 STC1 STEAP3 STK10 STX11 SUSD2 SWAP70 SYNGR2 SYNPO TAGAP TAGLN TAGLN2 TBC1D1 TBC1D10C TCIRG1 TCN1 TEC TES TFAP2C TFEC
Column: aging-12-102706-s002..docx-0-Supplementary_Table_8_The_list_of_892_overlapping_upregulated_genes_correlated_to_high_LSP1_expression_in_CGGA_and_TCGA_RNA_sequencing_datasets_6
Caption: (Pearson r > 0.3, and P < 0.05). There were 892 overlapping up-regulated genes (**Supplementary Table 8**)

Genes (91): STING1 TGFB1 TGFBI TGFBR2 TGM2 THBD THBS1 TIFA TIMP1 TIPE3 TLR1 TLR2 TLR5 TLR6 TLR7 TLR8 TM6SF1 TMBIM1 TMC8 TMED9 TMEM106A TMEM109 TMEM140 TMEM150A TMEM176A TMEM176B TMEM37 TMEM70 TMEM86A TNFAIP2 TNFAIP3 TNFAIP8 TNFRSF10A TNFRSF10B TNFRSF10C TNFRSF10D TNFRSF14 TNFRSF1A TNFRSF1B TNFSF12 TNFSF13 TNFSF8 TNIP1 TPK1 TPP1 TPRG1 TRADD TRAF3IP3 TRAT1 TREM1 TREM2 TREML2 TRIM38 TRIP4 TRPV2 TRPV4 TSLP TSPAN4 TSPO TTC38 TTC7A TUBA1C TWF2 TXK TXNDC11 TYMP TYROBP UCP2 UNC93B1 UPP1 VAMP5 VAMP8 VASP VAV1 VDR VIM VMO1 VNN1 VNN2 VSIG4 VWA1 WAS WDFY4 WDR1 WIPI1 XKR8 YIPF1 ZBTB7B ZC3H12A ZDHHC12 ZNRF2
Column: aging-12-102706-s002..docx-0-Supplementary_Table_8_The_list_of_892_overlapping_upregulated_genes_correlated_to_high_LSP1_expression_in_CGGA_and_TCGA_RNA_sequencing_datasets_8
Caption: (Pearson r > 0.3, and P < 0.05). There were 892 overlapping up-regulated genes (**Supplementary Table 8**)

Genes (148): ABI3 ABTB1 ACAP1 ACP3 ACP5 ACSL1 ADAM8 ADAP2 ADGRE1 ADGRE2 ADORA3 ADTRP AIF1 ALDH3B1 ALOX5 ALOX5AP AMPD3 ANXA11 ANXA2 APOBR AQP9 ARHGAP30 ARHGAP4 ARHGAP9 ARHGDIB ARL11 ARPC1B ARRB2 ASCL2 ASGR2 B3GNT8 B4GALT1 BATF BCL2A1 BCL3 BTK C16orf54 C1QA C1QB C1QC C1S C1orf162 C2 C3AR1 C5AR1 CACNA2D4 CAPG CATSPER1 CCDC69 CCL2 CCR1 CCR5 CCRL2 CD14 CD163 CD180 CD1D CD28 CD300A CD300C CD300E CD300LB CD300LF CD33 CD37 CD4 CD40 CD52 CD53 CD55 CD68 CD7 CD72 CD86 CDCP1 CEACAM4 CEBPB CEBPD CFD CFI CLDN23 CLEC5A CLEC7A CMKLR1 CMTM7 CORO1A COXFA4L3 CPPED1 CR1 CREG1 CSF1R CSF2RB CSF3R CST7 CSTA CTSB CTSC CTSD CTSL CTSS CTSZ CXCL16 CYBA CYP27A1 CYP2S1 CYTH4 CYTIP DAB2 DEF6 DENND1C DENND2D DENND3 DOCK2 DOK1 DOK2 DOK3 ELF4 EMB EVI2B FAH FAM20A FBP1 FCAR FCER1G FCGBP FCGR2A FCGR2B FCGR2C FCGR3A FERMT3 FES FGR FMNL1 FPR1 FPR2 FPR3 FTL FUCA1 FXYD5 GALNT6 GAS6 GBGT1 MCEMP1 MILR1 PCED1B SCIMP THEMIS2 TOR4A
Column: aging-12-102706-s001..docx-0-Supplementary_Table_7_The_list_of_genes_positively_correlated_with_LSP1_expression_both_in_CGGA_and_TCGA_RNA_sequencing_datasets
Caption: P < 0.05 was obtained from CGGA and TCGA GBM RNA sequencing datasets, respectively (**Supplementary Table 7**)

Genes (144): ARHGAP45 C5AR2 GNA15 GNGT2 GPNMB GPR132 GPR183 GPR65 GPR84 GPRIN3 GPSM3 GRN HAMP HAVCR2 HCK HCLS1 HCST HK3 HMOX1 ICAM1 ICOSLG IER3 IFI30 IL10 IL10RA IL16 IL1R1 IL1R2 IL1RN IL2RG IL4I1 IL4R IRF5 ITGA5 ITGAM ITGB2 KCNK13 KCNK6 KCNQ1 KLHL6 KMO KYNU LACTB LAIR1 LAPTM5 LCP1 LCP2 LGALS9 LHFPL2 LILRA2 LILRA3 LILRA5 LILRA6 LILRB1 LILRB2 LILRB3 LILRB4 LITAF LPXN LRG1 LRRC25 LSP1 LTBP2 LTBR LYZ MAFB MAN1A1 MANBA MAP3K8 MAPK13 MEI1 METRNL MFSD1 MGAT1 MLPH MMP7 MPP1 MS4A4A MS4A6A MS4A7 MSR1 MYO1F MYO1G NAGA NCF1 NCF2 NCF4 NCKAP1L NDRG1 NFAM1 NINJ1 NLRC4 NLRP3 NOD2 NPC2 NPL NRROS NTAN1 OSCAR OSM OSTF1 P2RX4 P4HA2 PARVG PDE6G PDK3 PIK3AP1 PIK3R5 PILRA PLAUR PLB1 PLBD1 PLCG2 PLEK PLEKHO2 PLIN2 PLK3 PLTP PLXDC2 PPARG PRAM1 PRKCD PTGER2 PTPN18 PTPN22 PTPN6 PTPN7 PTPRC PYCARD RAB11FIP1 RAB27A RAB42 RAC2 RAP2B RARRES1 RASGRP4 RASSF5 RBM47 RGS19 RHOG RIN3 RIPK3 RNASE1 SLC49A3
Column: aging-12-102706-s001..docx-0-Supplementary_Table_7_The_list_of_genes_positively_correlated_with_LSP1_expression_both_in_CGGA_and_TCGA_RNA_sequencing_datasets_2
Caption: P < 0.05 was obtained from CGGA and TCGA GBM RNA sequencing datasets, respectively (**Supplementary Table 7**)

Genes (99): DCSTAMP RNASE2 RNASE3 RNASE6 RNASET2 RNF135 RNF144B RPS6KA1 RUNX2 S100A11 S100A4 S100A8 S100A9 SAMSN1 SASH3 SAT1 SCIN SERPINA1 SERPINB1 SH2D2A SH3BGRL3 SH3BP1 SH3TC1 SIGLEC7 SIGLEC9 SIPA1 SIRPB2 SLA SLAMF8 SLC11A1 SLC15A3 SLC16A3 SLC17A9 SLC2A5 SLC31A2 SLC37A2 SLC6A6 SLC7A7 SNAI3 SOCS3 SPI1 SPINT1 SPINT2 SPN SPP1 SQOR SRGN ST14 ST8SIA4 STAB1 STAC3 STARD5 STAT6 STX11 STXBP2 SYK SYNGR2 SYTL3 TACSTD2 TBC1D10C TBC1D22A TBXAS1 TCIRG1 TEC TGFB1 TGFBI THBD TIMP1 TLR1 TLR2 TLR5 TLR8 TMC8 TMEM106A TMEM150B TNFAIP8 TNFRSF11A TNFRSF1B TNFSF12 TNFSF13 TNFSF8 TNFSF9 TNNI2 TRAF3IP3 TREM1 TREML2 TRPM2 TRPV2 TYMP TYROBP VAMP8 VASP VAV1 VDR VMO1 VSIG4 WAS WIPF1 WIPI1
Column: aging-12-102706-s001..docx-0-Supplementary_Table_7_The_list_of_genes_positively_correlated_with_LSP1_expression_both_in_CGGA_and_TCGA_RNA_sequencing_datasets_4
Caption: P < 0.05 was obtained from CGGA and TCGA GBM RNA sequencing datasets, respectively (**Supplementary Table 7**)

Genes (136): ADAP2 ADGRE3 ADPRH APOBEC3C APOBR AQP9 ARHGAP30 ARID3A ARL11 ARPC1B ATF5 B4GALT1 BACE2 BCL2A1 BCL3 CAPZA1 CASP4 CAVIN1 CCRL2 CD300A CD300C CD300LF CD40 CD44 CD68 CDCP1 CHPF2 CLDN23 CLIC1 COLGALT1 COXFA4L3 CSF2RB CSTA CTSB CTSC CTSD CTSL CTSZ CYP2S1 CYTH4 CYTIP DNAJC5B DOCK2 DOK3 EDEM1 EHBP1L1 FBP1 FCER1G FERMT3 FGR FPR1 FPR2 FTL FUCA2 GLIPR1 GRN HAVCR2 HEXB HK3 HSD3B7 IFI30 IL17RA IL4R IQGAP1 ITGA5 ITGB2 KCNK6 LAPTM5 LCP1 LCP2 LHFPL2 LILRB3 LSP1 LY96 MAN2B1 MANBA MCUB MGAT1 MLKL MSN MSR1 MYH9 MYL12A MYO1E MYO1F MYO1G NCF1 NPC2 OSTF1 PARVG PLA2G15 PLAUR PLEK PLIN2 PLK3 RAB42 RAC2 RASSF3 RBM47 RELB RIPK3 RNF149 S100A11 S100A9 SASH3 SAT1 SERPINE1 SH2B3 SIGLEC5 SIGLEC7 SIPA1 SLC11A1 SLC15A3 SLC49A3 SPI1 SPP1 SQOR ST14 ST8SIA4 STAT5A STX11 TCIRG1 TGFB1 THEMIS2 TLR2 TMBIM1 TNFRSF10A TNFRSF12A TNFRSF14 TREML2 TRIM38 TRPV2 TUBA1C TYROBP VAMP8 ZNF600
Column: aging-12-102706-s001..docx-0-Supplementary_Table_7_The_list_of_genes_positively_correlated_with_LSP1_expression_both_in_CGGA_and_TCGA_RNA_sequencing_datasets_7
Caption: P < 0.05 was obtained from CGGA and TCGA GBM RNA sequencing datasets, respectively (**Supplementary Table 7**)

Paper: PMC7053627
